Gene lists read by software from the paper's tables and supplementary files (Rummagene). Names were converted to human gene symbols, whatever the organism studied; row order is not kept.

Genes (9): PRMT5, BRIP1, HNRNPU, DDX1, SRPK2, DDX23, EXOSC5, FANCD2, XRN2
Column: BNEO_NEO-2024-000343-mmc1.xlsx-Table_S1-Unnamed_1

Paper: PMC12067907
